Paper: PMC5501969
Gene lists read by software from the paper's tables and supplementary files (Rummagene). Names were converted to human gene symbols, whatever the organism studied; row order is not kept.

Column: ncomms15840-s2.xlsx-1D5_T47Dmock-Unnamed_2
Caption: Supplementary DataPeptides identified using mass spectrometry of ERα and ERβ immunoprecipitations. Separate gel bands from IP:s of 1D5 (ERα), PPZ0506 (ERβ), 14C8 (ERβ) and PPG5/10 (ERβ) from positive and negative controls (cell lines with and without ERα or ERβ) were analyzed by MS. Information on each identified peptide is provided, along with gene name, protein name, expected MW, molecular function and corresponding transcript level (RNA-seq of corresponding cell lines) for each separate gel bands analyzed. Each antibody-cell line sample is listed in separate tabs
Genes (6): TFG, DCD, FLG2, HSPA8, AMY1A, ESR1

Column: ncomms15840-s2.xlsx-PPZ0506_HCT116ERb-Unnamed_2
Genes (26): DCD, SBSN, CALML5, ANXA2, HRNR, DSP, FLG2, RUVBL1, TUBB4A, HSPD1, DSG1, PRDX2, ESR2, DSC1, HSPA5, BLMH, GSDMA, HSPA9, TUBB, HSPA8, FLG, MAP4, TGM3, TUBA1A, CAT, CASP14

Column: ncomms15840-s2.xlsx-PPZ0506_T47Dmock-Unnamed_2
Genes (9): HSPA8, ESR2, DCD, HRNR, AMY1A, DSG1, CALML5, LMNA, HSPA9

Column: ncomms15840-s2.xlsx-14C8_HCT116ERb-Unnamed_2
Genes (16): HSPA8, ACTG1, FABP5, MAP4, ESR2, HRNR, CNTROB, CALML5, HSPA1A, CSTA, SBSN, DCD, TUBB, HSPA9, POU2F1, CASP14

Column: ncomms15840-s2.xlsx-14C8_T47Dmock-Unnamed_2
Genes (15): HSPA9, CASP14, FLG2, DCD, ANXA2, POU2F1, CALML5, HRNR, ESR2, DSG1, DSC1, HSPA8, DSP, SBSN, ACTG1

Column: ncomms15840-s2.xlsx-PPG5_10_HCT116ERb-Unnamed_2
Genes (82): ATP5F1A, FABP5, RPL18, ARID1A, HNRNPM, SMARCD1, QRICH1, HNRNPR, AIFM1, HNRNPU, SMARCE1, DPF2, HSPA1A, RAB11A, HSPA9, RPL18A, CIZ1, AHSG, EEF1A1, PHGDH, ESR2, RPN2, PABPC1, RPL29, PSMD3, YTHDF3, RAB10, FLG, SBSN, UBQLN2, SERBP1, SMARCB1, SMARCC1, SYNCRIP, SS18L1, TUBB, FLG2, ACTL6A, PKM, SMARCC2, LMNA, DARS1, ATXN2L, SMARCD2, KANK3, P4HB, SP1, HNRNPK, DSP, DCD, SUFU, STAG1, YBX1, SMARCD3, JUP, PRDX1, SMC3, H1-2, KRT80, HRNR, G3BP2, TUBB4B, KLHL12, NUCLEOLIN, UBA52, SDHA, HSP90AB1, SMARCA4, ATAD3A, TUBA1B, IMMT, YBX3, SS18, HSPA8, DDX5, HSPD1, DSG1, EWSR1, NUFIP2, MAP4, RPN1, HSPA5

Column: ncomms15840-s2.xlsx-PPG5_10_T47Dmock-Unnamed_2
Genes (33): QRICH1, HSPA1A, AMY1A, NUFIP2, SBSN, HSPA9, UBQLN2, HSPA5, PDIA3, DSP, HNRNPU, EWSR1, TUBB4B, ESR2, RPN1, ARID1A, HSPA8, ACTB, TUBA1A, CALML5, YTHDF3, AHSG, HSP90AB1, CIZ1, LMNA, DBT, HRNR, HNRNPK, ATP5F1A, HSPD1, DCD, PKM, LSM12
